Paper: PMC9179653
Gene lists read by software from the paper's tables and supplementary files (Rummagene). Names were converted to human gene symbols, whatever the organism studied; row order is not kept.

Column: cancers-14-02709.nxml--Cytokine
Caption: suppressive agent acting through p21 and p27 CDKI expression and inducing cancer cell apoptosis (**Table 1**)  Functional roles of pro-inflammatory cytokines in tumor progression and immune responseCXCL8CXCL14IFNs-1 (IFN-α)IL-2IL-12IL-4IL-6IL-8IL-9IL-10IL-21, IL-1β, and TNF-αIL-11IL-17TGF-βTNF-α
Genes (9): IL2 IL10 IL17A CXCL14 IL6 IL4 IL11 IL9 CXCL8
